Gene lists read by software from the paper's tables and supplementary files (Rummagene). Names were converted to human gene symbols, whatever the organism studied; row order is not kept.

Genes (5): ATP5PF, F2, F3, F5, F7
Column: sensors-13-08445.nxml--Samples
Caption: reactions were mainly carried out for the preparation of hierarchical ZnO structures (details in **Table 1**)  Reaction conditions for the preparation of ZnO porous structures and their morphologiesF1F2F3F4F5F6F7

Paper: PMC3758604
